Paper: PMC5448160
Gene lists read by software from the paper's tables and supplementary files (Rummagene). Names were converted to human gene symbols, whatever the organism studied; row order is not kept.

Column: v1.xml-Table_1-Genome-wide_Significant_Published_Index
Genes (12): ATP1B1 ATP2A2 CAV1 CNOT1 KCNE1 KCNH2 KCNJ2 KCNQ1 LIG3 NOS1AP PRKCA RNF207
